Paper: PMC5518130
Source: Rummagene, which extracts columns of genes from supplementary tables. Genes are given as human symbols even where the study used another organism, and not in the table's order.

Column: 12864_2017_3907_MOESM6_ESM.xlsx-Sheet1-gene_name
Caption: Eighteen lncRNAs (including nine up- and nine down-regulated, Additional file 5: Table S3) and 2**6**  The differentially expressed mRNA between castrated and intact male pigs and their distribution. (XLSX 222 kb)
Genes (1761): WIZ, PRDX4, ZNF512, PAQR6, NID2, VASH1, ATAD2, PELI3, NEXN, OSBPL6, EXOC1, PLEKHA6, DGAT2, CDH1, KCNK1, NEFL, SLC9D1, KLC1, RHOQ, GATD1, COL6A2, AMIGO1, RAB29, ZNF268, SPOCK1, DCAF11, COL21A1, WDR76, DDX52, FAM180A, MTMR2, RBMS1, ABCB8, TTLL12, SLC12A7, PPEF1, ZNF608, DGKA, AGTR2, EGFL7, CDH8, FAM199X, LMX1A, EGFR, SH3D19, RBPJ, TMEM169, CPQ, MMP8, GRK5, IGFBP2, SPRY3, UBL4A, MN1, MPP3, RORA, DCAKD, COL16A1, SPRED3, CENPC, FXYD2, MMP19, DOP1B, SECISBP2L, DOK4, PCOLCE, PKM, ACTL6A, CATSPER2, SLC9A2, FGFR2, TCF19, DES, SLIT3, CNN1, HIBADH, HK1, SLC3A2, SLC38A3, ZNF384, ID2, C1QL3, PLAT, LRFN5, SMAD9, PTGFR, PDGFRA, NME6, HAPLN3, AACS, RTN4RL1, ODAD2, NTM, ULK1, TMEM33, HSD11B1, TRIB3, KCNK6, DHX30, EPHB6, CADM2, ALAS2, PIK3C2G, SYNPR, MBIP, TPM3, UBD, MSMO1, SIPA1L1, SEC24A, SLC12A9, PRKCZ, TMEM163, CTDSPL, FLRT3, PDK2, MMP27, NUDT7, SLC35A3, LONP1, SLC25A33, ATP5MC1, TLL1, MTHFR, AURKA, SERTAD2, IL13RA2, CSPP1, ABCB9, TCN2, NTNG1, SLC67A2, RPL34, CCDC102A, ABCB6, PRRX1, MOCOS, NFATC2IP, ATL2, ETV4, CLUH, BUB1, ZBTB10, DPYSL3, PLEKHG5, ANKRD9, CA8, MSR1, MYD88, MAL2, CIDEC, ABHD6, HDHD2, AR, CAMK1G, PEF1, ZNF655, ZHX1, MXRA5, GRB14, SRP54, SERPINB11, ANPEP, TMEM25, KRAS, EFS, PXDN, PLCB3, GALNT17, ADH7, DDIT4L, ABL1, TSPYL2, PALS1, MYO6, CA2, CLMP, PPM1J, PIK3R3, PCDH9, BACE1, SBF1, TCF7L2, KIF4A, CAMK2D, PSAT1, ICA1L, PGD, AGTR1, GRIA3, BCAM, PRMT5, SLC16A7, ANXA11, AKAP3, EMG1, PNMA1, OFD1, GABRR1, ADGRF5, RASSF8, CHFR, ADCY8, ERMARD, TPK1, TAOK3, HAGHL, FFAR4, ADAMTS10, SEMA5A, TLN2, FKBP10, PDE10A, SLC25A25, PRELP, AMOT, MICAL1, SUSD4, TXLNA, LRRC66, CLIP1, CAPRIN2, DOCK10, FER, DZANK1, CCDC28A, CEP85, ARHGEF10, SUMF1, DLAT, TENM3, MINK1, FAM107A, URGCP, TAPBPL, RIDA, C1QTNF1, MTFP1, ITGB3, BMX, SWT1, SYT16, HAO2, CD109, SGCB, EMILIN2, TNFAIP6, OPRD1, FAM131A, AOX1, PPP2R2B, ORC4, CD207, ARL6IP1, THSD4, CCL5, MTUS1, RBBP6, RECK, SLC16A13, KIF26B, LRRN1, C2CD2L, DYRK1B, ADAMTS18, CKS2, MATK, KIF20A, ANKZF1, ABHD17C, ADAM8, WNT5B, MYOF, CNKSR2, RFX5, PANX2, LDHD, GALNTL5, API5, CLPSL2, STAC, ZMIZ1, TOGARAM1, ZDHHC8, OPTN, ALDH1A2, APBB3, RGS17, LYPD6, PCGF5, CGREF1, EPB41L2, MYBL1, JUP, KCTD14, DVL2, MFSD12, CLCN3, SNX9, ZNF354C, BOK, PTPRS, SLC24A3, COL6A3, MEMO1, HTRA4, KIFAP3, DOCK2, MEIS1, SYT1, CD164L2, NUAK1, EPHA3, GNPNAT1, CLK4, TANK, PPL, PLAC9, RFX1, FRRS1L, AMBN, ZDHHC2, CDKN1A, GAMT, ABRAXAS1, MYBPC1, HPSE, NIF3L1, KCNA6, PDIK1L, GNB1L, GPATCH11, PCK1, KCND2, BEND6, C1QTNF2, C7, CARMIL1, FYB1, COL15A1, N4BP3, XPO4, KLHL2, CA12, CA3, CWC22, SRSF4, RNF4, HOOK2, GBP7, STXBP6, LGALS13, HMMR, TREM1, EVI2B, TDRD12, MAPK8IP3, SCG5, CNOT1, PSMG3, TTLL7, ZNF217, JAK3, MBTPS1, MACROD1, SLC3A1, GLIS2, ZNF197, LTBP3, BAALC, CTNNB1, ZNF565, HHAT, LTBR, MASP1, SEMA3E, CDS2, MAN2A2, FTH1, CERS2, CSGALNACT1, RAD54B, SCMH1, ENTPD8, POGZ, USO1, ACVR1, DHRS7, ATRNL1, PDE3B, CDC20, TSC2, SLC38A10, SCG2, SHISA2, CXCL9, HSDL2, GALNT5, CALD1, GIGYF1, CEP19, NFATC2, PRRT1, TUBA4A, TREX1, PTX3, GPSM2, LGR5, PTAR1, RPL22L1, CDKAL1, TNXB, HMCN1, SHISAL1, POC1A, AKNAD1, FAM111A, AEN, NELL2, CPXM2, CSF3R, ZFYVE27, SLC11A1, ACSS2, RNF125, USP32, FBN2, NALCN, KIF23, THBS3, DLG1, FABP3, TPM1, CAVIN2, ABCC9, MMP3, ADAMTS3, ACTN4, PADI2, GCLC, MOCS1, TLE2, DAB1, RXFP2, NHEJ1, PDGFD, TNFSF9, SLC2A5, PTPN22, B3GNT4, HNRNPA3, FGR, ORMDL1, CNPY2, FAM185A, OCLN, COLGALT2, NEK2, FRMD4B, CCDC85A, PTPRK, TLK2, KLHL25, SART1, CA13, ODAD4, CEBPA, TMEM245, CCDC92, STRADA, RCBTB1, TENT5A, MGRN1, NAP1L5, NFIX, EXD3, APLN, AIMP2, CHRD, ERLEC1, ARL9, PLEKHA5, KATNAL1, BORA, OLFML1, CPSF3, RIPOR1, PPIG, CDK1, CCDC81, ROBO2, FCGR2B, SH3BGR, ADD3, OLAH, LCK, ABCE1, PPIL2, GPRIN3, BUB1B, CSMD3, TJP2, YPEL5, CLK3, CDH7, SIAE, SLPI, SLC39A11, BIRC2, FAM234A, ACACA, SPAG5, CCDC69, SMTN, VAMP7, PAPSS2, CDK20, TAFA4, RCC1, ZNF521, CDO1, SGPL1, PIEZO2, POC5, METTL8, TM4SF19, NUP210, UGT1A6, ETNPPL, NEBL, TEP1, ADCY2, RABGEF1, PPARG, VGLL4, KIF11, COL4A6, FABP7, MAN1C1, HOXD9, POR, TMEM116, DMTF1, CCSER2, TMEM182, AS3MT, PHLDA3, PROCR, THRSP, PRIM2, TMEM138, TATDN3, FAM13C, STX11, TUBA8, OSBPL9, SPECC1L, KHNYN, GPRASP3, PLA2R1, CHODL, TCN1, NKTR, RDH5, DACT3, SERTAD4, TAGLN2, EIF5A, CNTN1, P3H3, JADE1, DKK2, DPH3, THBS1, TMEM248, RUFY3, ENPP2, ICAM1, HMGB1, ADAMTSL4, NUCB2, LAMA2, NIT1, RPP14, GTF2I, SUZ12, FNDC1, PON1, SERPING1, CDK16, FGD2, NPC1, CNNM2, CPAMD8, LITAF, AIFM3, SLC16A1, CDCA7L, ST14, POLM, GYG2, ALDH4A1, STRADB, EGLN3, LGI1, ITGB8, CRYAB, KLHDC3, COMT, RPL10A, KERA, ARHGAP23, MTMR7, CAPSL, SELENOM, FXYD6, TENT5C, SNCG, DLGAP1, TMEM106C, MRAP2, LHFPL1, OGFRL1, TRIM34, KLF10, SLC37A4, LRRIQ3, PDE8B, CES1, GNA14, ZNF84, ZBTB48, MPC1, PDP2, CDH11, RFFL, CILP2, TIMP1, ALDH1L1, CUL3, TIMP2, SCARA5, SLC9A6, MS4A6A, NCALD, LRRC41, ME1, NR1H2, PEX3, DDIT3, MFAP3L, PSMC5, JAML, GPD1, HK2, PCBP4, CLDND1, LEP, BIRC3, MFAP2, MMP23B, TYSND1, C1D, KLF15, P2RY10, CARMIL3, PRPF39, AKT1S1, ST3GAL4, SLC7A14, NUMA1, ADCY6, MCAM, SRM, LRP4, ZNF133, ZBED5, RCN3, ANXA4, PFKFB4, CFAP36, ZSWIM2, AFF2, ST7L, DUOXA2, ZNF398, ITGB7, PIR, UBE3B, PCOLCE2, PLEKHG6, KCNK12, HMGCR, MYLIP, DCUN1D3, CTSL, GPM6B, WWP1, COL8A2, CCDC159, P2RY1, MT1A, MMRN1, ARHGEF37, FUS, ZNF134, COL28A1, GDF11, DUSP10, ZNF613, TMEM150C, PYCR2, TNMD, RCE1, BCAR3, PRELID2, CXCL13, ASTE1, ETFDH, IL33, ADH1C, DMTN, NME1, KCNE4, ZNRF2, EGFLAM, CRABP1, ZNF10, GANAB, LRP3, SLC17A5, LARP4, ATG10, PGM3, MTFR1, ADGRG7, PCYOX1, SLC41A2, RBPMS2, CCND2, PPP1R16A, ARSK, SMARCA1, OMD, P4HA2, DUOX2, ZNF518A, PPP2R5D, NEDD9, LHFPL5, ARHGAP12, ARMC2, BCL2L13, RTN4, FMO2, RFC1, ACOX2, PBK, BEX3, GEM, UBXN6, NRIP3, TREH, FMOD, PHYH, CSNK2A2, LMNA, SNX16, LDLRAD4, PLCE1, CTCFL, HBB, EPHX3, CP, TMEM140, CR2, PLEKHM1, OGDH, PCLO, IRS1, ACOT7, SFRP5, SCUBE2, BABAM1, BPNT1, FASTKD4, PLIN2, TINAGL1, NR2F6, ARID3A, DLG3, STC2, SYNJ2, TRMT10A, SDCBP2, NLRC5, ZAP70, CASTOR2, SPATA17, LARP6, SLC6A8, DNM1, ST6GALNAC6, PAMR1, TAF5L, NRN1, LIG4, A2M, HSPA4L, ELMOD1, SFRP1, KIF15, TUB, ZNF614, METTL15, NFE2L2, ISOC1, CAMKK2, EEA1, REPS2, RPS19, PLEKHA3, EBP, ELOVL4, TMEM100, CERT1, AEBP1, DTX1, MSTO1, PREPL, RWDD2A, SOCS4, PLXDC1, OLR1, CRISPLD1, NCOA7, VTCN1, SNX10, ECE1, CPE, WRAP73, VGLL3, PTGER3, MTERF2, CD83, REST, SCN1B, TSPAN12, MTMR3, CLDN4, ENTPD5, FMNL2, HBM, RFLNB, TTLL1, CACNA1C, RCN1, NUP188, IQCC, IGFBP6, SEMA4F, UBASH3B, SYCP3, EFHD1, FAM135A, KCNIP4, VAPB, CCDC3, VIPR2, PAFAH2, MYH11, AQP7, ALKBH2, GLG1, BACH1, SUGP2, TMTC4, TXNDC16, PTK2B, CLDN11, ATG7, EXOC3L1, BRINP3, TIRAP, ZSCAN29, MAGED2, VDAC1, NPFFR2, PLBD1, SEC22C, KLRK1, GYS2, ELMOD3, ROBO1, ZNF106, LAMC3, PPIF, GSDME, NFKBIL1, BAZ2A, RPP40, MDFI, GRIA4, ZDBF2, CEP170B, RSPH3, FHOD3, VRK3, CAMK2G, SP140, ABL2, CEP162, BCO2, DCSTAMP, UROS, ARHGEF25, COL5A3, AGPAT2, SCAP, GPR137C, LRG1, SH2D3A, POLL, LPAR2, JADE3, NARF, QPCT, CHST9, HSPA12A, NALF2, NDC80, SGSM1, ABI3BP, PLEKHD1, PRPSAP1, AHNAK2, B3GNT2, BAG6, GIMAP6, BTNL9, ATP8B2, S1PR3, AKT3, RARRES2, CLCC1, GGT5, PCDH17, PRRC2C, CENPF, TSTD2, STBD1, AOC1, YJU2B, PTBP1, RNF38, TNFSF18, TGFBR3, APLP2, VRK2, DNAJC12, AKR1C8, ZNF667, MC5R, COL14A1, PRDX6, FAM76A, EPYC, CREG1, NUDT9, IDNK, ARHGEF18, SDR39U1, DENND2D, PLEKHG3, DENND4B, AUH, ATP6V1A, SFSWAP, CACYBP, DAB2, RGS1, RALGAPA2, IGFBP3, SLC18B1, PLPP3, YWHAG, LPIN3, ZBTB38, ZSCAN9, SLCO1A2, SRPRB, BLTP3B, A4GALT, SH3PXD2B, CREB3, CEP55, ALDH1B1, ECHDC1, GLT8D2, LPAR1, RAI2, ARSL, MOB1B, TXNRD1, TLR5, P4HA3, MCCC2, PTGFRN, MAP1A, GGACT, SLC25A22, HEMK1, TTC7B, AKAP8, DOCK9, SYNCRIP, LCORL, ABHD11, ATP6V0A1, TRARG1, GPT2, AMOTL1, CAB39L, SORBS1, GOLGA3, HEBP2, FMO3, CYTH2, KIAA0930, LRRC4C, CYSTM1, WFIKKN2, RASSF4, SEMA7A, CREM, TMEM71, CEPT1, KCNK5, TDRD7, TM2D2, KIF27, REC8, PPIP5K1, DSN1, ACAN, FHIP1A, PTK7, RECQL, GLDN, MDFIC, LRCH2, FLNC, TUBB4B, DESI2, PRIMA1, PLIN1, QSOX1, RASL12, ZZZ3, ANXA8, PRDM1, CFI, LACC1, LIPA, RALGPS1, ABHD14A, SAMD12, LCP1, EPS15L1, KYAT3, MMUT, TAF1A, PKHD1L1, LYPLAL1, GPC5, RAPGEF5, AKR1C4, LDLR, PAPOLA, PLAU, C1R, CD48, TNFRSF11B, ZNF609, ABCD2, DLL4, PRRX2, DNAH3, ARHGAP31, ABCA4, MFSD8, SLC20A1, ZNF662, RANBP6, SEMA3B, CYP51A1, CD2, IL15, TENT5B, PON2, CACNB1, TNS1, KIF22, IDH3G, CEBPG, ZNF473, TSKU, OBSL1, COMP, WDFY4, MTERF1, CRISPLD2, NDUFS1, TMEM45A, RBFOX2, LTBP2, SLC10A3, KIFC3, NFAT5, NISCH, ATOSA, PLIN4, CFL2, SP5, LIMCH1, MICU1, KANSL1, DPEP1, NOTCH4, SERPINF1, SYNM, ARHGAP32, FUBP1, PTPRD, SULT2A1, ACKR1, ANKH, ZNF281, CCNB3, TMEM44, BCOR, MLEC, AOC2, KIAA0753, ENOX1, PTPN21, NCOA6, NPY1R, ZNF385D, GRAMD2A, G6PD, TNC, VEGFB, LUC7L2, MANEA, CCL19, INTS14, PDE6C, ACAD8, DNAJC6, PRKG1, ZNF75D, HS3ST1, LIN7A, MAPK6, STEAP1, FBXL4, ZBTB26, ZNF185, CDH18, TGFB3, MPP7, RELL1, GRK3, PEBP4, RAB27A, GABPB2, GARIN1B, NFIB, ACKR3, ASB6, GLP2R, MAGEL2, TRNAU1AP, CPEB4, UCP2, OSBPL3, SPINK5, MAPK8IP1, PLCH1, BEX5, BLCAP, GREB1, UBE2L3, TIMP4, AMZ2, UCP3, ATG13, SP100, PTPA, FKBP7, HAUS2, FXR1, PLSCR3, SEC31B, MAOB, SORL1, RNF141, CCL21, SEC14L2, CBY1, PTGES, CD96, CXCL10, STAG2, EPHX1, OSR1, RASAL2, FASTK, PODN, E2F1, HLCS, COL11A2, ZIC1, FBLN1, CYCS, ASS1, TSPAN13, ARMCX2, ZNF207, SLC2A4, DPCD, VPS9D1, HK3, GLTP, NOLC1, C1QTNF5, HOXD10, AVPI1, TERF1, HDAC9, ILF3, FGL1, UTP14A, PHLDB1, ZDHHC22, ZNF692, SLC6A2, KCNQ5, OLFM2, ACER2, CKAP2, CTSH, CLK2, CAMKV, MYBPC2, XPO5, SNX14, AKT2, BPI, PYCR1, MMAB, CFAP91, CHST3, OSBPL1A, SRRM1, CD44, SF1, SLC1A3, ABHD14B, PSD3, SLC44A2, SAP25, GON4L, CREB3L1, ZKSCAN7, NOS2, FAM81A, DENND2C, BFSP1, TMEM63A, KDM5C, GNB5, TRIM23, RERGL, HVCN1, PANK1, SLC25A34, PDGFRL, FDXR, PAIP1, PLXDC2, SMOC1, CUEDC1, GRAMD1C, FBXO21, ALDH2, ADD1, RAB1A, SEMA3D, LGALS3, ITGB1BP1, NCAPG, FKBP9, KCNJ8, UQCR10, KANSL1L, SMC1A, SMC4, M6PR, SMG5, NME2, CYP7A1, AGT, MRAS, PODNL1, DCX, PRRC2B, SLCO1C1, FOXRED2, LIPG, ADRA1A, DCTD, PAPLN, C2, NT5C3A, MTHFD2, MSRB1, UFC1, ALDH16A1, DAPK2, PUM3, YWHAQ, RDH11, PPCDC, NRCAM, PAK4, ACBD5, TPST1, KLC4, IRAK4, IVD, EPB41, WNT16, CIRBP, PPP4R4, EFEMP2, SPP1, ZC3H7A, TCEAL9, SLC35F1, PTGR2, NES, AAGAB, BICC1, LRRN3, TMEM229B, FBXO6, IGSF10, SDR16C5, CTTNBP2, PHACTR4, HOMER3, BST1, PCK2, LRRFIP1, EPB41L1, RHOBTB1, GPX1, IL1R2, OTOR, SGO1, C1QTNF6, OLFML2B, PHF7, BDP1, ZNF396, ADHFE1, CNTN3, RASA4, KIF1C, SH2D6, VWA5A, MMP2, EVPL, GK, SLC46A1, CCNE2, KPNA3, CTSD, DCN, CHAD, RNF2, RUSC1, ARSJ, LYZ, INHBB, NRSN1, TTC31, SLC25A29, RGCC, EPB41L4B, MATR3, SPON1, WDTC1, PYGB, ACBD4, MRC2, IL1A, CD248, ANGPT4, PAH, CDC42SE2, SOCS2, TAF13, N4BP2, MAP1B, CRLF1, NDST4, CD5L, TCAP, BAZ1B, PM20D2, MPZL2, S1PR2, CD3E, LOXL4, G3BP2, SLC1A5, GPAT4, RABEPK, MGLL, TEN1, CKB, PJA1, TMTC1, C1QTNF3, MMP15, GFOD1, PANK3, SBSPON, TMEM9, B3GNT5, HOXD1, CHGA, THPO, MAGED1, AGPAT4, CABYR, ECHDC2, CHD5, CYP1A1, CTIF, MAP6, FAAH, UBN1, DLGAP5, RAB27B, BAP1, SLC46A3, TTK, ZSWIM8, CYRIA, SHC1, SLC25A39, GAA, CEP120, EHD2, KRT8, BMP7, SLC39A3, KLC2, POU2F1, SETDB1, KAZALD1, MAGI1, LRRC3B, SLIT2, GRIA2, RPRD2, DNAH8, RASL11B, DNAAF11, PAPPA2, RXYLT1, LAMB4, INPP5B, PRCD, PDZD2, RUVBL2, EMX2, MBD1, MME, MPP1, LTBP1, SEC31A, ZBTB47, FRMD6, GGA2, CEP126, SVIP, NMT2, EPHX2, RGS7, SSC5D, LGALS12, COL6A6, LRIF1, RAVER2, MAPK8, KLHL31, COL1A1, GPC4, ITGB4, SHROOM1, DHRS3, SDK1, MKRN1, MFNG, ZNF317, TBX21, ME3, ZNF638, MED1, AK5, ROR1, VLDLR, MFAP5, TOP3B, SOCS5, ACOT6, RAD50, C4A, SLC38A5, SFXN3, IL17D, ASPN, ATP8A2, UGT1A3, MS4A7, ABCD3, GGNBP2, ANGPTL5, SH3BP2, CORIN, TIMELESS, DENND2A, PDLIM3, KCNA1, ESRRG, IRF3, TTC9C, BET1L, LIMK2, ADRA2A, STEAP2, SAMD4A, CCRL2, ADAMTS12, CMYA5, ANO3, LIF, TMEM47, SPHKAP, PKIG, AOC3, RFWD3, YPEL1, IRF7, VPS11, VNN2, PINK1, B3GNT9, DEK, UBE3A, KHDRBS3, DUOX1, CFB, ZNF275, PPARD, GPR180, AQP3, ZC3H11A, ENTPD7, ALDH5A1, ABRACL, AFF3, FRMD7, TET3, TPBG, NEK7, IRGQ, MMP9, SEC24D, TCEA3, STN1, CSNK1G3, INSIG1, CPXM1, NT5M, MEIS3, FGF10, MSL3, THBS4, RBM3, ROGDI, KCNH3, CD300LG, GGT1, SERPINB8, DHODH, MCM10, NCKAP5L, ECD, APBB2, EGFL6, TMEM53, IPO8, DTWD1, TSC22D1, KLKB1, CTSK, CTHRC1, TCEANC, DNAJB2, TRPM4, LRRC14, P2RX6, PNPLA8, CSNK1E, NFYA, LIMK1, CYP4V2, FAM20A, RXRG, TP53INP2, PPARA, ACSM5, HAL, SMARCC2, ACLY, DHX32, RHNO1, EIF2S1, FGF11, CACNA1G, WNT11, RUFY2, LAMA3, ANKMY2, TSPAN14, ADNP2, ITGB2, NBR1, RERG, ABAT, ACSL1, GABRG1, DPY19L4, MBNL1, STK39, UCHL1, IRX2, FIBIN, PYGL, PLK4, GCLM, MVK, GAS6, IGSF1, CACNA2D1, EDIL3, AHCYL2, PDP1, PHACTR3, UBE2D3, PPIL1, SRSF7, CCDC112, LOX, AIFM2, TADA1, ARID4A, RGS5, HOPX, THNSL1, MELK, GEMIN8, GFRA1, TXN2, SETD9, PRDM5, PTGDR, NMNAT2, DENND5B, AGPAT1, FSTL5, MCU, CLVS1, DST, XPC, GATAD2A, COL1A2, VASH2, DTX2, PRLR, MXRA8, SLC16A9, WDR45, ARMC6, TCEAL3, UEVLD, DUSP4, AREL1, UBC, TAMM41, SMPDL3A, FAM228A, DIO3, ARNT2, FAM180B, DIAPH3, RNF14, ANO2, LRRC8A, DMAC1, CXCL2, SLC39A13, GBF1, MMP14, ABCA6, ZFP69B, GFPT2, ARMC9, EIF4G1, OXR1, GAS1, ZMYND11, CCBE1, GPR155, POSTN, LUC7L3, IDI1, SLC25A13, PI15, NECAB3, ABCA8, KCNMA1, SRPX, CAPZB, FTL, ZC3H12C, CHRDL1, SCIN, PDCD4, ABLIM3, RPS6KL1, HPSE2, ANAPC15, CD36, GNAT1
